Paper: PMC9899614
Source: Rummagene, which extracts columns of genes from supplementary tables. Genes are given as human symbols even where the study used another organism, and not in the table's order.

Column: CAS-114-384-s001.docx-0-Gene
Caption: levels were determined using the ΔΔCt method. The primer sequences are shown in Table **S1**  Appendix S1  Click here for additional data file
Genes (13): CCL2, CXCL1, CXCL12, CXCL2, CXCL5, GZMB, IL10, IL13, IL6, RPS29, S100A8, S100A9, VEGFA
